Paper: PMC1160243
Gene lists read by software from the paper's tables and supplementary files (Rummagene). Names were converted to human gene symbols, whatever the organism studied; row order is not kept.

Column: gki483.nxml--Locus
Caption: the application presents primer trios that have successfully generated genotyping data in the laboratory (**Table 1**)  Associated dataset of validated primer trios for genetic analysisPRKCB1LAMC1ITGB1COL4A2ITGBA2BCL2ITGA2LPLCOL4A5TGFBR2
Genes (9): BCL2 COL4A2 COL4A5 ITGA2 ITGB1 LAMC1 LPL PRKCB TGFBR2
